Paper: PMC11512102 (part 3 of 5)
Gene lists read by software from the paper's tables and supplementary files (Rummagene). Names were converted to human gene symbols, whatever the organism studied; row order is not kept.

Column: dmm-17-052000-TableS1.xlsx-v7-static-CiliaCarta_Ensembl_Gene_ID
Genes (923): MORN5 HSPA8 FBF1 TUB HAVCR1 LZTFL1 DNAH17 CFAP251 DZIP1L TRAPPC9 DMD SPA17 STK36 RABL2B DRC1 GNAQ AKAP3 NT5C3A CEP152 CETN1 EPS15 CFAP53 PDE6G SNAP29 HAUS2 TTC21A ADCY3 CCDC13 PARD3 TAS2R4 PACRG TRIM59 CCDC78 CYB5D1 SSNA1 EHD1 RGS9BP CSNK2B NEK2 DYNLRB2 HSP90B1 DAW1 CSNK1G1 ODF1 GLI1 GUCY2F DCTN3 CARS1 CEP70 SCCPDH LRRC73 TRIM32 GORAB SEC63 DRC3 PKD2 IQCH ARL3 PKD1L1 DNAH1 OPN4 HYDIN AK2 PLA2G3 KIF5B SLC27A2 IFT25 TSPEAR PTPDC1 CFAP263 DRC11 GMNC HIPK1 KIFAP3 NUP214 DNAH5 FOXJ1 PPEF2 PKHD1 ALDH1A1 KLC3 IFT70A NOTCH1 IFT80 RABL2A DRC2 PTGS1 CPLANE1 ADCY10 SPAG6 DNAI2 RTTN PIERCE1 CCDC88A SEPTIN9 SEPTIN4 GALNT11 WDR47 FAM81B NGFR ATP6V1D CALML4 NUP35 VANGL2 RFX3 E2F4 AGR3 PROM2 DNAAF6 IFT38 HSP90AB1 CFAP299 CFAP20 CEP192 DRD5 OPN1SW DRC4 RAB27A CCNO RSPH10B2 CSTPP1 CSNK1A1 KIF3A PHLPP2 TTC8 CAV1 PPP1R7 GSTM3 NUDCD3 IQCE IQCK WDR35 BBS9 DDAH1 GNAT1 EZR DNAAF2 TNPO1 LRRC23 TXNDC8 TMEM218 AKAP4 MLF1 MAP1LC3B PEX6 DNAH6 ODAD2 WDR19 BBS10 CFAP100 KATNAL2 DNAL4 CCDC33 ELMOD3 HMGB2 SPATA6 FUZ CLTC SEPTIN6 PTCHD3 MAP6 TUBA4A NAXE TAS2R43 CFAP77 RFX2 OSCP1 ADGRV1 TMEM17 ZNF474 AKAP9 ANO2 CYS1 C6orf118 TUBA1C VPS35 DHRS3 NBEA CEP83 USH2A TULP3 ROM1 LRP2BP PCDH15 CFAP90 CLBA1 PDZD7 RIPOR2 PIN1 CCDC181 CPAP CNGB1 NINL CABS1 SPTBN5 CFAP61 ARL6 CCDC81 STX3 AK8 ULK4 RAPGEF2 TTLL6 ACTR1A BBOF1 PTPN23 DNAAF11 SKP1 SNTN C7orf57 RRAD CEP126 SPAG1 KIF2A PRKAR1A MCIDAS ULK3 HSPBP1 TUBE1 NUP37 TOGARAM1 YWHAQ LRGUK TMEM141 SHROOM3 CDC14B RGS22 CFAP36 DRC8 RAB3IP DLG5 ZSCAN18 PIK3C3 EFTUD2 NEK11 DCTN2 HIF1A MAP4 TUBB4B KCNJ16 CCDC170 GNAT2 CFAP91 NHERF1 CCDC17 PDE4C DYNC2H1 PPID TCP11 ODAD3 PIK3R4 ATP8A2 IFT43 CCDC28B TACR2 HSPA4L YWHAG MAK CAPSL CDH23 YWHAE CEP76 IFT140 ANKMY2 NPHP3 HAUS6 RAB10 HTT RHO KIF19 SRGAP3 OSBPL6 PDE6D TEKT1 DYNC1I2 TMEM231 ENKUR MNS1 TCHP SNAP25 CILK1 TAPT1 AKAP14 MKKS TRPV4 LCA5 ABLIM1 ALMS1 AGBL2 TTC29 SYNE1 MYOC NPHP4 DYDC2 HYAL3 RGS9 JADE1 PABPC1L RP1 EXOC4 ATG3 ATMIN RRH PKHD1L1 CCDC74A IFT54 DVL1 IFT88 AVIL TP53BP1 MDH1B ANKS6 HHIP USH1G CFAP126 B9D1 CIBAR1 POC1A ACTL7A TTLL4 TULP4 PAFAH1B1 CKAP5 HSP90AA1 TTLL8 MORN2 HTR6 ARL13B INPP5E XPNPEP3 PTPRK BBS5 DNAAF1 RSPH3 WWTR1 PPP2R1A ABHD6 OPN5 EFCAB12 SPEF2 TEKT2 CATSPERZ RILPL1 WDR5B C2CD3 ARMC3 DNAJA4 TPPP3 FLNA ATP6V1C1 ACTR3 EEF1A1 OCRL HAUS7 NUBP1 UNC119B ZNF423 SPAG4 PIBF1 SHANK2 SAXO1 CENPF CEP19 IFT172 ELMOD2 TMEM67 ABCC4 HAUS5 GRK2 GUCA2B PRKAR2B PKD1 TULP2 CDK1 NEK4 ADGB TBC1D30 COQ10A UBE2B SLC9C1 CDK5RAP2 DZANK1 TPPP2 TEKT4 TTLL5 CNOT10 TUBB4A ADAMTS16 PGK2 ATAT1 MYO15A JHY GALR3 DNAAF3 CCDC191 CNGA3 AK1 CFAP58 HAUS4 ADCY5 CETN2 CCT8 SYNE2 DNAI3 EFHC2 TMEM80 CYFIP2 DNAAF19 NEK1 CERKL TCTN1 ACTR2 KIF24 DNAH12 ARF4 SPATA4 OXCT2 ARL2BP CCP110 RUVBL2 RAN CEP43 CIB2 STIL PRCD GRK4 APOO RIBC2 RSPH10B CRB3 PKIG DCTN1 TTLL1 CEP135 CFAP43 FAM229B ENPP5 CDHR1 IFT122 EFHC1 KIF7 CATSPERD DYNLT1 NTPCR WHRN TTC21B RILP DNAH7 PCDHB15 PPP5C BBS7 RAB28 EVC2 OFD1 BBIP1 RNF38 TSNAXIP1 DYNLRB1 CCDC172 WRAP73 CEP295NL GRK7 GNA11 TMEM237 DYNC2I2 SLC25A31 TTLL9 TTC12 IFT56 MAGI2 CPLANE2 PTCH1 TRIP11 SDCCAG8 DNAH14 WRAP53 CFAP210 DRC9 ZBBX EIPR1 APP CATSPERE MERTK SAXO6 CEP104 DNAH2 CETN3 SSX2IP PPP2CB CFAP52 CCDC40 EXOC6B UMOD WDR5 RAB8A TUBGCP6 DRD1 CFAP69 GLI3 CFAP276 DAAM1 EVI5L RABGAP1L ANXA1 MAP9 CFAP73 PSMC2 BBS2 CNGB3 CIMIP6 KIF3C NEDD1 MYH10 SEPTIN2 DNAH9 CCSAP PRPH2 IFT81 CFAP74 LRRC43 MYO5A GNAS CABYR CSNK1E CC2D2A CDC14A PROM1 CFAP54 IFT52 NOTO PFKM RP2 CATSPER2 SLC26A3 STOML3 IFT57 RPGR B9D2 OPN3 CIMAP1A CEP20 PLEKHB1 NEURL1 OPN1LW GPI MROH2B RAB23 AHI1 PLK4 SASS6 ARHGAP35 CEP89 AMBRA1 TUBGCP4 CABCOCO1 GLIS2 DNAH8 DCDC2 GUCA1A DNAJB13 SEPTIN12 GABARAP SF3A1 MAPRE3 NEK8 HNF1A CYLD CATSPERB MAPRE1 FAM161A RAB11FIP3 SLC9B2 SAG FLCN FANK1 POC1B SPMIP6 TUBB2B PSEN2 AGBL4 CIMAP3 INHA KIF5C RPGRIP1 EXOC6 PRKAR1B CEP290 MYO7A TTK NPHP1 GSTA1 HDAC6 STK38L GLI2 RUVBL1 HK1 AK7 ARFGEF2 FAIM DYNLT4 DNAL1 SEC61A2 PRKAR2A ONECUT2 TEX9 SPAG16 CACNA1F SUFU TCTN3 ROPN1L CEP131 PHTF1 SCNN1A IFT27 NAPEPLD MKS1 TMEM107 MAL DYNLL1 KIF27 BEST2 CEP63 ABLIM3 SLC47A2 HOATZ DNHD1 STRC LYZL4 TEX26 TCEA2 MAP1B CYRIB CELSR3 LRRC49 CTNNB1 GPR83 IFT22 POR RIBC1 CBY1 PDC HAUS1 PDE6B RSPH14 NUDC RSPH4A KIF17 TBCC ODAD1 CDK20 NUBP2 LRBA ARR3 APOBEC4 DYNC1H1 KIF9 RAB11A TCTN2 EXOC5 INTU TMEM138 CFAP65 CATSPER4 PDE6A ORC1 CCDC146 AP3M2 TUBGCP3 MYG1 DEFB1 SCLT1 USH1C DISC1 SF3B2 DPCD SLC22A4 ODF2 PGAM4 DNAAF8 CCDC74B DNAH11 IGBP1 TUBGCP2 DNAH10 TEKT3 CEP97 CAPS CNGA1 CNTRL NUP62 PKM ATG14 SNX10 TUBB2A CATSPERG DNAI7 BBS4 TACR3 GNAT3 CCDC183 FNBP1L TUBA1B DNAH3 AKT1 CEP164 CCDC63 CIMIP1 IFT46 PRKACG UBXN10 SLIRP RFX4 FAM216B CLASP1 KIF5A PHC1 CFAP300 SORD RO60 GFY GUCA1C ATP2A2 NME7 RSPH1 FBXO15 SEPTIN7 CEP250 PCM1 TTLL3 EFCAB7 OPN1MW CATSPER3 GSK3B CFAP70 SPATA17 STK33 TMEM216 SPTAN1 MYB ONECUT1 ATP6V0D1 TPGS1 ERICH5 EHD3 CEP57 DRC7 MORN3 RBKS ASAP1 COPS8 GPR161 RSPH9 CDHR3 CCT2 PKD2L1 CST11 TTLL7 TUBG1 AURKA TTLL11 SLC26A6 CEP72 GNB1 KATNAL1 CLTB HAUS8 CNGA2 IQUB GUCA1B TBC1D32 HAP1 SQSTM1 PRKACA MOK DRC10 GSN ATG5 PLK1 CCR6 DNAI1 MARK4 RANBP1 CLXN ENAH TOGARAM2 TACR1 LDHC LRRC34 RPGRIP1L CFAP410 DYDC1 GRXCR1 IFT70B PCNT SAXO2 CALCR ATP2B4 C21orf58 DNALI1 MYO5B DZIP1 CFAP161 FOCAD CCT3 GPR157 HYLS1 KNCN DNAJA1 DRD2 POMK MAP1A IFTAP CROCC NUP93 BBS1 TOPORS DNAAF5 MCHR1 SMO ADCY6 RAB36 EVC KIAA0586 WDPCP TTBK2 DNAI4 CLDN2 DYNC2LI1 ERICH3 CNGA4 TUBA3D IQCB1 DYNC2I1 SPATA7 SLC9B1 PIGS RAB15 VWA3B ZMYND12 LRRC46 DNAAF4 CFAP45 NIN CEP41 TEKT5 PCARE CEP78 ABCA4 EXOC3 ZMYND10 GUCY2D PDE1C VHL CSNK1D MYRIP CFAP418 IPO5 PSMC5 PRKACB ROPN1B CEP120 CIBAR2 GNGT1 VDAC3 MACIR DSTN ATG7 NDE1 TSSK1B CFAP298 LAMA5 KCNRG TSGA10 IFT74 TUBA1A PFN2 CEP162 CASK DPYSL2 RAB17 DYNLT2B GNB5 BBS12 RALGAPA1 GSTA2 INVS FSCB DLD CFAP46 NPY2R DDX6 PIH1D2 EML1 GRK1 PLCB4 CFAP157 CFAP95 SHH PSEN1 NME8 ATG16L1 ENKD1 KCTD17 SFI1 CATSPER1 SPAG17 ABHD2 KIAA0753 IFT20 TMEM232 DNM2 CFAP221 PARD6A TRAPPC3 TRAPPC10 HUWE1 SPEF1 HAUS3 TULP1 ATXN10 RILPL2 KIF3B NME5

Column: dmm-17-052000-TableS1.xlsx-v7-static-CiliaCarta_Associated_Gene_Name
Genes (923): ABHD6 EFHC1 CNGA4 DNAAF4 DRC10 SKP1 CFAP300 CSTPP1 CFAP418 NOTCH1 EVC2 JHY BBOF1 SPAG1 CEP104 AMBRA1 MYO15A CDK5RAP2 PRPH2 CEP192 AHI1 ABHD2 DYNC1I2 AK8 SSNA1 DPYSL2 RFX3 FANK1 LZTFL1 CATSPERZ GRXCR1 PTCHD3 VHL MYG1 PTPDC1 PLA2G3 DYNLRB2 TMEM138 INVS PKM RNF38 PCARE CARS1 PDC DNAJA1 OCRL HAUS8 DAW1 TUBGCP4 ARL13B LRBA DRD5 PDE6D CFAP221 SPATA6 RBKS PRKAR2B OFD1 CCDC183 COPS8 NBEA CNGA3 NOTO IFT140 TMEM141 TRIM32 PFN2 DNAI2 RGS9 KLC3 CETN1 CYFIP2 RP2 CETN3 CEP19 CFAP53 WDPCP CATSPERG ULK3 CLTB ZNF474 NTPCR LRRC46 PLEKHB1 BBS9 TSNAXIP1 PPP2R1A TUBA4A RSPH10B2 USH1C WDR47 AKT1 DLG5 IFT27 DNAAF6 TTK HSPBP1 ADCY3 TUBGCP3 GSTA1 KIF3C EHD3 TAS2R46 DYNLT2B GNAT3 RFX4 DRC7 RSPH9 DRC11 GABARAP SF3B2 SRGAP3 CDK20 DNAAF8 TEKT3 CENPF YWHAE PKHD1L1 GRK2 YWHAQ SDCCAG8 BBS1 RAB23 SPATA4 PGAM4 IFT81 ASAP1 PCNT NME8 CEP43 SPTAN1 TMEM231 IFT43 SPMIP6 DAAM1 ODAD3 CNGA2 PAFAH1B1 IFT25 INTU ABLIM1 WWTR1 ATG14 HAUS1 POC1B LRGUK BBS7 IQCB1 NUP214 ATP8A2 CYS1 GNB5 PKD1L1 LRRC34 TULP4 AK2 CFAP276 MAP1LC3B GSK3B HSPA1L RFX2 AKAP3 ORC1 SNAP25 MYO5B CFAP43 FAM216B OSBPL6 EXOC3 PSEN2 NT5C3A ABCC4 GNAS PIGS CFAP77 SORD BBS4 TUB E2F4 TUBB4A PKD1 NEK1 NUBP2 CERKL TACR3 SLC26A6 HAUS7 TTBK2 CTNNB1 MCIDAS GUCA1A DDAH1 HIF1A RABGAP1L CEP97 FSCB TSGA10 TRIM59 TUBE1 HSP90B1 DRD2 IFT46 RAN ROM1 PGK2 MDH1B ERICH3 CFAP65 CNGB3 NDE1 SNAP29 CEP63 RUVBL1 TCTN2 OPN3 PKIG PARD3 CLASP1 ZBBX PCDHB15 NEK8 SMO ARR3 IQCK SPA17 RANBP1 JADE1 SAXO2 SNX10 PIN1 CIB2 ATP6V1C1 NUP37 RABL2B TAS2R4 IFT54 RAB3IP NUDC TEX26 TBC1D30 IFT80 TEX9 LRP2BP TBC1D7 PPEF2 GPR161 RAB27A LRRC49 ARL6 CPAP CAPSL CEP135 ACTL7A SLC27A2 TRAPPC3 RRH DRC2 KIF5B PLK1 CFAP263 GORAB PTGS1 ATP6V1D MKKS RILP TTC21A DYNLL1 CEP250 ULK4 FNBP1L SUFU GLIS2 CCDC88A STX3 PKD2L1 NAXE HAUS5 ENKUR PSEN1 SPATA17 NAPEPLD CRB3 GNA11 C2CD3 TPPP3 GNAT1 TULP2 TRAPPC9 ROPN1L PDE6G TAPT1 ANKS6 CCDC181 PDE6B CYB5D1 HYLS1 CETN2 PHC1 ELMOD2 POR SLC9C1 HK1 BBS12 TTLL11 POMK CNOT10 RILPL2 TUBB PHLPP2 CNTRL B9D1 ODF1 TEKT4 DNAAF5 DYNLT1 HTT TBCC DNAH3 SPAG6 SLC9B2 KATNAL2 SPAG17 TUBA1B PABPC1L HNF1B GPI CCSAP CATSPERE DNAAF3 DDX6 DZANK1 TTC12 EVC MYO7A CFAP70 KCNRG TCP11 TEKT5 MAPRE1 APOO SPEF2 KIF2A CFAP54 FBXO15 FLCN MYRIP BEST2 PCM1 TNPO1 UBXN10 DNAH9 CYLD TTLL5 CFAP20 CSNK1G1 TUBB3 HUWE1 PDE4C CEP152 DISC1 CASK GNGT1 CFAP126 CFAP90 RGS9BP SEC63 ALMS1 HYDIN TUBA1C CFAP100 EFTUD2 NUBP1 CCT2 PSMC2 CFAP210 IQUB CEP78 ARMC3 PPP2CB SPTBN5 IFT70A EIPR1 MORN5 CSNK2B PSMC5 RABL2A TUBB2A DNAH2 DNAJA4 RILPL1 STK38L CLDN2 AP3M2 GMNC CCT3 CPLANE2 SF3A1 CIMIP1 CCNO KIAA0586 TUBGCP5 DSTN FAM161A RIBC1 CFAP73 TOPORS EXOC6 HAUS3 KIAA0753 ATG3 RPGRIP1 TTC29 DNAAF11 EVI5L CFAP410 PACRG TTC8 MAPRE3 TMEM80 TULP1 APP IFT74 CABS1 ATG5 DNAI1 EZR CAPS CFAP91 LRRC73 MYOC DVL1 SHH GNB1 SYNE1 PIH1D2 GSTA2 PLCB4 ADGB IFT38 CEP83 RGS22 TACR2 SAXO1 KIF3B DCTN1 IFT56 CNGB1 CDC14B STK36 NPHP4 MAP9 ANO2 NUP93 FAM229B VPS35 MYO5A CFAP95 SLC22A4 ATP6V0D1 DCTN2 AK7 SASS6 ENKD1 DZIP1L CFAP161 CROCC GLI2 CATSPER2 RAB15 CAV1 ACTR3 TCTN1 TTC21B MAP1B ADCY6 IFT52 CFAP251 DYDC1 TTLL3 MAK CCDC191 DNAH5 CLTC DEFB1 SAXO6 GUCA2B CFAP69 SNTN ONECUT2 OSCP1 TCHP DYNC1H1 KIF3A INPP5E KIF5A TBC1D32 EPS15 TUBGCP2 CEP72 WDR19 HAUS6 HMGB2 CNGA1 MAP6 DNAH11 GUCY2F ROPN1B CCDC170 STK33 TTLL1 CEP126 MAP1A PIK3R4 ABLIM3 CKAP5 TUBA3D HHIP TTLL7 CFAP157 PRKAR1A ODAD1 GSTM3 TUBB2B CFAP52 MKS1 ATAT1 MYB DNAL1 PTCH1 CDC14A AVIL TCEA2 KIF17 MYH10 SHROOM3 ENAH OPN1LW IFT172 DMD AKAP4 CIMIP6 NEK4 NUP35 CALCR RAB10 GALR3 HSPA4L DNM2 BBS2 HIPK1 SCNN1A OXCT2 RP1 PKD2 CATSPERD DNAH14 SLC26A3 CATSPER1 USH2A CEP57 DYNLRB1 MLF1 CILK1 ATP2A2 TTLL9 GUCA1B DYNC2I2 MAP4 PIBF1 CCR6 TMEM237 BBS5 APOBEC4 POC1A RAB28 STIL RHO CCDC81 SPEF1 CFAP299 ANKMY2 RPGR CCDC40 FOXJ1 PRKAR2A GNAT2 IFT20 CFAP36 RPGRIP1L DHRS3 GSN CYRIB CEP89 DZIP1 TEKT2 PIK3C3 SLC47A2 HOATZ KCNJ16 DRD1 KIF24 C21orf58 CEP70 NINL AK1 DRC8 GLI3 ARL3 TOGARAM1 WDR5B PROM1 CEP76 CSNK1E STRC CELSR3 HSPA8 DNAH6 MARK4 KNCN GNAQ DYNC2I1 DYNC2LI1 DNAH8 ATP2B4 ADGRV1 CDH23 MERTK IGBP1 RSPH4A MACIR DNALI1 CEP290 DCTN3 TMEM67 RIBC2 NGFR TTLL6 DRC4 KIF19 DNAH17 ARL2BP DRC1 OPN1MW MAL DNAI4 EFCAB12 FLNA PDZD7 RAB17 HDAC6 SSTR3 FAIM DNAH1 IFT22 FBF1 GPR157 AKAP9 TRPV4 MAGI2 KIF5C INHA EXOC5 RAB11FIP3 GRK7 CABCOCO1 CSNK1A1 FUZ KIFAP3 RALGAPA1 PDE6A IFT57 TUBA1A ZSCAN18 AKAP14 IFT88 CDHR3 NME5 TP53BP1 TMEM17 GRK4 NEDD1 TSSK1B SYNE2 CFAP61 TEKT1 USH1G RO60 EXOC6B SPATA7 GUCA1C TMEM232 MORN2 HAP1 CABYR CALML4 ADCY10 DNAH10 ATG16L1 CBY1 VDAC3 ZNF423 PPP5C VWA3B GLI1 CLBA1 PFKM WRAP73 DNAAF1 PKHD1 LRRC43 TULP3 CACNA1F MCHR1 HTR6 HAUS2 EFHC2 IQCE CCDC74A CFAP206 ERICH5 PROM2 NPHP1 WDR35 DRC3 GPR83 WRAP53 CCDC13 ADAMTS16 PPP1R7 KIF27 RRAD PARD6A AURKA CATSPERB CC2D2A CEP41 HSP90AA1 NHERF1 DNAAF2 MOK PRKACG CCDC146 SCLT1 RAB36 AGBL4 SLIRP DYDC2 BBS10 PRCD DLD XPNPEP3 RSPH10B CEP164 PLK4 EML1 PEX6 ADCY5 CFAP298 CSNK1D PTPRK CCDC172 LDHC CCDC39 PHTF1 RSPH3 HAUS4 MNS1 CST11 SEC61A2 RAPGEF2 ATG7 ONECUT1 B9D2 NEURL1 EEF1A1 TSPEAR ODAD2 RSPH1 RIPOR2 ZMYND10 IFTAP HAVCR1 FAM81B CCDC28B RAB11A LAMA5 HYAL3 ATXN10 PDE1C SSX2IP CEP20 TTLL8 TACR1 TXNDC8 EFCAB7 SAG ANXA1 CIBAR2 ELMOD3 TRIP11 DPCD SCCPDH GUCY2D NUP62 ACTR1A SFI1 TUBG1 DNAI3 RAB8A GRK1 ACTR2 CCDC78 GALNT11 PPID OPN5 PRKAR1B PCDH15 DNAL4 CIMAP1A TRAPPC10 NUDCD3 TOGARAM2 CFAP46 OPN4 DNAAF19 SLC25A31 IFT122 NME7 EXOC4 COQ10A DRC9 ARFGEF2 PRKACB CCP110 CEP162 C7orf57 WHRN CDK1 ENPP5 ABCA4 C6orf118 SPAG16 TMEM218 NIN KATNAL1 LRRC23 ARHGAP35 ATMIN MORN3 NPY2R ZMYND12 ALDH1A1 SQSTM1 TTLL4 IQCH ODF2 YWHAG VANGL2 AGR3 TUBGCP6 DNAH12 PIERCE1 CFAP74 PRKACA CATSPER4 DNAJB13 DNHD1 WDR5 CFAP58 CIBAR1 TUBB4B TAS2R43 MROH2B HNF1A UBE2B PTPN23 TCTN3 RSPH14 DCDC2 CCDC63 OPN1SW AGBL2 EHD1 TPPP2 CCDC17 HSP90AB1 TMEM107 DYNLT4 SPAG4 CLXN KCTD17 CFAP45 RTTN DNAH7 RUVBL2 DNAI7 CCDC74B TMEM216 BBIP1 CPLANE1 FOCAD SLC9B1 IPO5 SHANK2 UMOD LCA5 NPHP3 CIMAP3 CCT8 KIF7 NEK2 LYZL4 KIF9 CCDC33 CEP120 CATSPER3 CDHR1 NEK11 TPGS1 STOML3 DYNC2H1 UNC119B ARF4

Column: dmm-17-052000-TableS1.xlsx-v7-static-SysCilia-v2_Ensembl_ID
Genes (679): DYNC2H1 VPS45 SCAPER DRC1 LZTFL1 TCHP TBC1D32 CFAP69 CCDC66 GPR83 SUFU TGFB1 LRRC23 HNF1B CNGA2 PTK2 POC5 TTLL1 WDR11 DAW1 PTPN11 RIPOR2 KIZ EVC RABEP2 ARL6 EXOC6B PARD6A ADCY6 KATNAL1 SPAG1 NUP35 MCM2 SMAD2 MIB1 TUBB2A EXOC6 QRFPR CEP170 CIBAR1 ODF2 EHD3 DLEC1 CFAP251 ACTR2 EFCAB7 USP14 KCNJ10 GPR22 AK7 RAN VPS4A IFT70A KIF17 ARMC2 RSPH9 KIF19 CSPP1 TMEM231 KIF14 OPN1MW2 TTC21B RRP7A MLF1 CBY1 NOTO TMEM107 KISS1R ATG5 EXOC3 CEP164 TP73 CPLANE1 PPP1R42 PACSIN1 CDKN1B ADCY5 KIAA1549 PDE6G RPGRIP1L FHDC1 DNAAF5 TPPP2 RPGR CFAP65 POC1B CLCN4 KIAA0753 ATP4A TEKT2 TUBB2B SPEF1 CFAP53 TMEM138 ROM1 PRICKLE3 PIK3AP1 IFT20 KIAA0586 EXOC5 EVC2 MAPK3 INPP5B GPR173 CIBAR2 TUB PRICKLE1 RSPH4A WASF3 TTLL8 RSPH6A DRC2 NIN PIK3R4 KIF6 MYB STIL JADE1 CEP350 KCTD17 HSD11B1 CDK10 CHMP4B KCNH1 CFAP58 IFT25 CFAP57 TBCCD1 CNGA1 P2RY14 ANO2 IFT80 HYDIN B9D2 POMK IFT22 GLIS2 DCDC2 KDM3A STK38L AKT1 UMOD DNALI1 SPEF2 INVS IFT46 NGFR ADGRV1 TUBGCP6 ENTR1 CELSR3 IFT57 BBS9 NEK1 RAB10 PCNT TOPORS LRRK2 CEP162 CCP110 XPNPEP3 HIF1A TTLL5 OPN1SW WDPCP SAXO1 NUP62 DYNLT1 TTLL6 DPYSL2 WDR19 TTK PLK1 MYO3B NUP37 FUZ ODAD2 RAB23 TOGARAM1 BBS2 CAV1 CEP89 KIF2A GLI1 IFT54 CEP19 TMEM216 CDC20 CEP128 KIF27 SSTR3 FANK1 CEP131 DRC7 GMNC PLA2G3 IQCE LRRC45 ZMYND10 LCA5 PAFAH1B1 TEKT5 DRD1 SPAG17 CFAP418 MOK MAPKAP1 TUBGCP5 FLNA CC2D2A NEK2 POC1A DYNC2LI1 SRGAP3 HSPA8 SLC47A2 PDE6A EGFR HTT DNAAF11 RAB29 MNS1 MYO5A PDE6B ULK4 VCP SYNE1 CFAP298 CLRN1 GLI2 BBS5 NEK10 GRK2 RILPL1 ADAMTS9 AK8 CDC20B GPBAR1 ZIC2 CETN2 KIF5B MCHR1 UBXN10 DNAI2 IFT38 SALL1 TRIM32 RCSD1 RABL2A PCARE ATAT1 NPY5R USP8 TXNDC15 NPHP3 ABCC4 PRKACG MAL NUP214 DNAH10 CCNO IFT172 RHO KLC1 FSIP2 CFAP47 PRPF31 CCDC28B IFTAP ODAD3 SPA17 FSTL1 PRPF6 RAB8A ARL3 TNPO1 NEK3 CUL7 RP2 TCTN2 RAB3IP MAP1LC3A IRS1 KCNJ13 CCDC181 TRAPPC9 CEP120 BBS7 ANKRD26 PKD2 NDE1 NHERF1 BBS10 DVL1 EXOC4 CFAP54 MTOR EHD1 OFD1 EZH2 CTNNB1 INTU DRC4 CEP72 CEP68 CEP83 NUDT16L1 OPN1MW MAS1 TGFBR2 LRBA ORC1 NUDC CEP135 RFX2 TTC8 BBS12 TAFAZZIN TRIP11 NME5 KIF3B MCIDAS TUBA4A DNAH17 BBS4 IQCB1 DIAPH1 ANO1 CFAP36 TCTN3 OCRL ATOH1 PTCH1 WDR90 DNAAF10 CCDC13 AIPL1 KIFC1 YIF1B CRB3 NOTCH1 PKHD1 KCNF1 NME8 IFT70B MAK MMP21 GPR88 STX3 CYLD OPRL1 MARCHF7 DZIP1L SSNA1 TUBGCP3 GALR3 PKD2L1 NPHP4 TSGA10 DYNC2I1 DYNC2I2 ASAP1 GPSM1 CACNA1C DNAI3 TTC6 AGR3 DNAH9 TMEM67 JAZF1 PRPH2 RFX7 DYNLL2 MPHOSPH9 CNGB1 ZNF423 HAP1 CEP97 MAPRE1 PQBP1 DZANK1 ARL2BP DNAH2 GOLGB1 ALMS1 KCNQ1 PPARA ENKUR CROCC MYH10 CEP104 NR1H4 NUP205 RAB34 WDR62 DDX59 PDE6D PKD1 FNBP1L INPP5E TTC23 IGF1 DISC1 TRPV4 ARHGAP36 KIF24 GAS2L2 STOML3 ACE2 CSNK1D TEKT1 TCTN1 DNAAF2 ODAD1 E2F4 RFX4 STK36 DNAAF19 CENPF DNAH5 KIF3A CELSR2 DYNLL1 CDKL5 USH1G ARF4 GLI3 LRRC56 AHI1 TTLL3 SREBF1 CEP20 TPRA1 UBR5 FOXJ1 SENP3 USH2A ROPN1L WRAP73 AGBL5 SNAP25 PTGER4 LUZP1 TTLL9 TTC29 GALNT11 NFE2L2 PCDH15 ANKS6 NPHP1 RUVBL2 KIF7 WDR35 CDH23 RAB11FIP3 CFAP70 PDZD7 DNAI4 PDE4C CIP2A TULP1 RPGRIP1 NEDD9 TBC1D30 RCAN2 FBF1 TTBK2 CEP290 PRKACA KCTD10 TEKT4 SEPTIN2 ONECUT1 SNAP29 AURKA ABLIM1 NME7 DRD5 PROM1 CIMAP3 TMEM17 BBS1 NME3 TUBA1C PKD1L1 CEP78 SDCCAG8 CILK1 DNAJB13 TMEM237 LRRC34 GSK3B RTTN SEPTIN6 PCM1 TUBGCP4 TRAPPC3 IFT52 IFT122 DZIP1 CCT2 CPLANE2 CDC14A CYS1 MAPK1 SMO SNX17 HYLS1 CFAP52 ADAMTS20 FOXN4 RUVBL1 USH1C IFT27 MKS1 CFAP410 MYO15A FGFR3 RP1 VANGL2 MCRS1 PRPF8 PIBF1 MKKS DNAH11 WHRN SYNE2 DYNLRB1 NUMB TUBE1 SPAG16 NPY2R NEK4 NEK8 DNAAF1 PLK4 IFT56 DNMBP PRICKLE2 MAGI2 JHY PACSIN2 NUP98 FAM149B1 MORN5 TSC1 SIAH2 PTPDC1 CFAP100 CATIP SPAG6 TGFBR1 HTR6 CFAP157 GRK1 ADCY3 ARL13B HSP90AA1 RSPH1 TULP3 SASS6 ARMC9 KIF3C PARD3 CFAP300 SNX10 GALR2 NINL DNAAF3 DRC3 IFT140 SAXO6 ATMIN CCDC78 IFT88 SPATA7 B9D1 RAB28 FSD1 IGF1R CDK20 RFX3 TESK1 DRC9 DNAH7 DPCD RAB11A BBIP1 TRAPPC10 TUBA1A FAM161A HAVCR1 CFAP161 USP9X C2CD3 BAG6 DNAAF6 MAPK15 CEP41 CCDC40 MYO7A CRHR2 GPR161 BBOF1 DRD2 ANKS3 TUBB4B RANBP1 OPN1LW SMAD3 PACRG LIMA1 DNAI1 GPR20 TUBB3 CPAP DNAL1 STK11 TRRAP RABL2B VDAC3 GNAT1 ATXN10 FLCN NUP93 DNAAF4 NEURL4 ABLIM3 CFAP43 RP1L1 RSPH3 KIF13B SIRT2 ADAM17 ARL2 VHL TAPT1 CFAP126 WDR5 CEP250 DNAH6 TUBGCP2 MACF1 EFHC1 CFAP221 SEPTIN7 ATG3 ODAD4 SSX2IP PRDX1 KATNIP DYNLT2B IFT81 SCLT1 WDR44 RILPL2 ANAPC2 IFT43 YAP1 PIK3C2A TTC12 CNGA4 ALPK1 CLDN2 LIMK2 RAB17 SHH MARK4 GNB1 DNAH1 TTC17 PPP5C HDAC6 CETN3 TSC2 STUB1 DYNLRB2 KATNAL2 IFT74

Column: dmm-17-052000-TableS1.xlsx-v7-static-SysCilia-v2_Gene_Name
Genes (674): USP14 FSIP2 EXOC6B HAP1 TTLL1 CCP110 CLRN1 PACSIN1 KIF17 TSGA10 CFAP54 USH1C RSPH4A KIF2A WDR44 RAB34 ODAD3 CFAP70 KLC1 DNAAF2 MPHOSPH9 SAXO6 PRKACA STUB1 ONECUT1 MORN5 DRC4 LUZP1 MAP1LC3A ASAP1 PRDX1 SDCCAG8 IFT70A HCST DNALI1 CEP162 BAG6 ATG5 CEP250 NUDT16L1 MAGI2 TESK1 PCDH15 IFT43 CEP170 CEP290 USH1G MYO7A SMAD2 NUP37 OFD1 MARK4 PARD6A OPN1MW2 MAS1 CRB3 CPAP CDC14A DYNLT2B ARL6 SCLT1 TTC6 PARD3 TBCCD1 WDR19 SPAG1 MAPK3 TBC1D7 CSPP1 PKD2L1 OPN1LW EHD3 PRPF8 PIK3R4 SASS6 NUP214 USP9X CFAP157 FAM149B1 CFAP251 TMEM237 ADCY5 DPYSL2 CEP83 KCTD17 KIF3C VHL DNAAF10 POC1A DNAI3 JAZF1 PCNT RABEP2 SAXO1 MCRS1 KCNQ1 ATOH1 JADE1 SREBF1 TMEM107 INVS FBF1 TBC1D30 TRIM32 AK8 KATNIP BBS5 UBR5 PDE6A DNAAF6 VPS4A TGFB1 DISC1 RUVBL1 IFT54 RCAN2 PDE4C RPGRIP1 HNF1B ATMIN CATIP IFTAP DRC1 TRRAP CPLANE1 OPN1SW GRK1 CAV1 TSC1 CFAP43 NINL DIAPH1 CDH23 DNAH11 GPR88 CFAP52 FLNA CRHR2 IGF1 RFX4 DRD2 AKT1 DNAAF5 CEP19 TP73 PPARA PRPF31 GNAT1 CIP2A TEKT4 SPEF1 TTLL3 FSTL1 CDC20 DNAH17 PACSIN2 LRRC45 PRKACG LCA5 IQCB1 MNS1 IFT74 P2RY14 GLI1 NPHP4 WDPCP MTOR CEP89 BBS2 NUP93 RAB3IP CFAP69 DNAH9 IFT52 GLIS2 CIBAR1 MAPKAP1 SUFU ATAT1 CEP128 TNPO1 MMP21 RABL2B IQCE EHD1 MLF1 RP1L1 EGFR FLCN NEK2 BBIP1 CTNNB1 USP8 DRD5 SPATA7 CFAP221 MKS1 TUBA1A SEPTIN6 CNGB1 DYNC2I1 GRK2 INTU DNAH1 STK11 ACTR2 POC5 TOPORS DNAH10 TTC29 TTC12 TPRA1 IFT122 NR1H4 GAS2L2 NUDC PCARE ADAMTS9 LRRC23 ALMS1 DDX59 DAW1 SEPTIN7 MYO15A AGBL5 CEP350 NUMB HYLS1 FNBP1L SHH CDKL5 TMEM231 TRAPPC10 DNAAF3 PDZD7 PRICKLE1 KIF7 CCDC39 JHY GALR2 DRC9 ARMC2 CELSR2 CFAP100 GALNT11 AIPL1 NEK1 HTR6 OPN1MW IFT140 TBC1D32 CEP41 TEKT5 RCSD1 CEP120 WASF3 CCT2 ORC1 KCNF1 DYNLL2 DLEC1 CEP20 KATNAL1 CEP131 DNAI1 KIF3A SRGAP3 TUB DZIP1 VPS45 NPY2R CLDN2 MYO3B TTLL5 DNMBP GPR22 TCTN3 IRS1 NPHP3 CEP104 PRICKLE2 IFT20 BBS7 WRAP73 TOGARAM1 KDM3A RP2 NEDD9 AURKA SALL1 TUBGCP4 NME8 DNAAF4 LRRC34 RUVBL2 PRPF6 ABLIM3 KIAA0753 KISS1R RFX7 C2CD3 EXOC4 GLI2 TMEM17 MOK CEP72 DNAH7 DNAL1 IFT56 BBS10 CPLANE2 ANKS6 FOXJ1 ARL2 XPNPEP3 CHMP4B CSNK1D CFAP418 GPR83 WDR11 TRIP11 BBS9 DRC7 OCRL CACNA1C MYB FOXN4 MAPK15 PRPH2 NDE1 KIF3B SNX10 CCNO RAB11FIP3 PQBP1 FANK1 IFT27 PTK2 TTC21B SPAG6 IFT57 CFAP47 HIF1A SNX17 ODAD1 MAK NIN ROPN1L TPPP2 CFAP298 IFT25 RAB28 GPSM1 NUP98 NUP62 GALR3 SIRT2 MKKS SPA17 ARL2BP EVC2 PIBF1 KIF27 RPGRIP1L RIPOR2 PTCH1 KIAA1549 CDK20 OPRL1 IFT80 TRPV4 EVC IFT81 MACF1 POC1B EXOC5 PTGER4 BBS1 TUBGCP3 NHERF1 RHO SYNE2 GMNC TRAPPC3 HSP90AA1 CBY1 ODAD4 PTPN11 CDKN1B WHRN RSPH3 DNAH5 AHI1 TTLL8 TUBB3 TUBB2B CROCC NUP35 ARHGAP36 NOTO TEKT2 RFX2 ADCY6 DNAI4 CCDC40 CYLD KCNJ10 PAFAH1B1 TAPT1 RSPH1 KIFC1 LIMA1 CCDC13 FHDC1 KIZ DRD1 LRBA MAPRE1 SSX2IP CNGA1 PCM1 NPHP1 RAN ARL3 ATG3 CCDC78 GPR161 HYDIN KCNJ13 PDE6B MCM2 RTTN TTLL6 INPP5E FSD1 ULK4 PKD2 IGF1R TUBA4A PDE6G SCAPER STOML3 SNAP29 NEURL4 DCDC2 AGR3 RAB8A MARCHF7 SMAD3 RPGR DNAAF11 CFAP126 DYNC2H1 RRP7A GPR173 RILPL2 EZH2 CEP68 CETN2 B9D2 RP1 ABCC4 ZMYND10 SLC47A2 ANO1 TCTN1 WDR5 CNGA2 MYH10 RAB29 PLK1 TTBK2 POMK GPR20 NUP205 CETN3 TUBA1C VCP EXOC3 TTLL9 EFCAB7 NOTCH1 TRAPPC9 CFAP161 CENPF PLA2G3 ANKS3 ARL13B ATP4A WDR35 TUBB2A RFX3 WDR62 MAL KIF19 WDR90 LZTFL1 CFAP58 ODAD2 CIMAP3 ALPK1 MYO5A DNAAF19 IFT172 KIF13B ZNF423 VANGL2 ANKRD26 DRC2 YIF1B KIF14 TULP3 LIMK2 TUBGCP5 SSNA1 QRFPR GSK3B ROM1 STX3 RILPL1 DNAH6 CUL7 NEK10 AK7 PPP5C DYNLL1 SMO KIF5B DVL1 TULP1 CFAP410 EFHC1 KIAA0586 HSPA8 CFAP300 TXNDC15 RANBP1 E2F4 RAB17 SPEF2 ARMC9 TTC23 CLCN4 ABLIM1 DYNC2I2 CEP78 CCDC28B ENKUR PRICKLE3 IFT22 KIF24 TUBGCP6 TTK ARF4 MIB1 ENTR1 TMEM67 CFAP53 PKD1L1 PROM1 SIAH2 CCDC181 RSPH6A ADCY3 DYNLT1 RABL2A DYNLRB2 TUBB4B HAVCR1 UMOD PDE6D RSPH9 RAB23 RAB10 B9D1 SYNE1 DNAH2 MAPK1 CEP135 CDK10 CELSR3 TCHP FAM161A SENP3 BBS12 TUBGCP2 TSC2 SSTR3 PKHD1 NME3 HTT CNGA4 MCIDAS RAB11A BBOF1 TMEM216 KIF6 FGFR3 CFAP36 ZIC2 TCTN2 ADAM17 PPP1R42 INPP5B DNAI2 DZIP1L CEP97 TTC8 USH2A ANO2 UBXN10 TEKT1 GLI3 EXOC6 DNAAF1 DYNLRB1 CIBAR2 IFT88 GOLGB1 CYS1 LRRK2 HDAC6 IFT38 KCNH1 FUZ ADGRV1 PKD1 GNB1 SNAP25 YAP1 STK38L STK36 TTC17 PIK3C2A IFT46 DZANK1 STIL ODF2 PACRG NEK4 BBS4 CCDC66 DNAJB13 HSD11B1 NME5 KCTD10 SPAG16 MCHR1 TMEM138 VDAC3 NGFR PTPDC1 CDC20B DRC3 TUBE1 DPCD CC2D2A NME7 NPY5R NEK3 ATXN10 LRRC56 CEP164 NFE2L2 KATNAL2 SPAG17 ANAPC2 NEK8 CFAP65 PLK4 DYNC2LI1 ACE2 ADAMTS20 CFAP57

Column: dmm-17-052000-TableS1.xlsx-v7-static-Embryonic_Ciliome_human_ensembl_id
Genes (1002): FANK1 PROM1 KIF5A MDH1B CHD7 CFAP100 KIF24 CCDC18 ASPH CEP76 IFT81 CFAP91 WDR5 TNPO1 EXOC3 SPAG6 TUBA1A CCNO LRBA GRK1 EFTUD2 SCNN1A SPEF1 IFT80 CILK1 RSPH3 IFT140 POC1A MITD1 PLPP3 PDE1C XPNPEP3 CETN2 DRC9 EVC2 LRRC46 OSCP1 CFAP126 ACTR3 LCA5 LRRC73 SEC61A2 NIN POR PRPF8 DNAAF5 RSPH9 XIAP SMO TCEA2 NPHP3 PAM MAP6 EVC CDKN2B PCDHB15 RGS3 FOCAD CEP192 DNAH9 TMEM237 NUTF2 NCK2 TRAPPC10 TMEM138 AJAP1 CYLD KATNAL2 RANGAP1 FOXP1 NT5C2 USP21 TRIM3 RAB10 RILPL1 CEP131 TTLL6 PPP1R9A ODAD4 IFT20 NEK2 CEP72 PKIG WDPCP DRC3 FUZ SNAP25 BBS2 MCHR1 KIF9 IFT88 LRGUK PDE6G IQUB NR1D1 SPTBN5 NEK11 ZNF423 HACD3 HSP90B1 EXOC6 PKD2L1 COQ10A DDAH1 CAPZB TBCC AKAP3 GNGT1 PSEN1 CFAP61 CFAP251 SAV1 CPLANE2 TUBB4B SHROOM3 GLI2 RAB29 PPP2CA GPBAR1 NTPCR BBS10 PRPH GALR2 KIAA0753 PEBP1 RAPSN TMT1A ULK4 HUWE1 CKAP5 CDC14A RPGRIP1 TCTN3 CEP19 CEP120 MORN5 ARL3 STOML2 DYDC1 PDE4C TEKT2 DNAH7 PLA2G3 NUP98 RP2 TRIM32 ARL2BP KIF3C PLEKHB1 BLOC1S6 NUP85 FBXO15 TUBGCP3 ZMYND12 PAQR3 PGK2 FLNA TOGARAM1 IFT122 GDF5 FAM216B DRC1 PCNT CEP63 FIGNL1 TAPT1 MST1 TBC1D30 GNAT1 LRRC49 SPAG1 CFAP36 CEP43 PDE4B RFX2 IFT54 ATXN10 IGBP1 WDR1 ATG5 CEP290 LSM2 AKAP4 VWA3B NOTCH4 ARF4 WDR47 DNAI1 TRPV4 GPR20 VDAC3 TMEM232 TMEM218 GUCY1A2 DRC8 RAPGEF2 CCDC68 SEC23IP ORC1 SQSTM1 DNAI4 HTR6 ADCY6 DNAI2 ACTR2 ODAD1 DRD2 ZIC2 HMGB2 NME7 IFT52 TMEM231 LRRC43 AK8 PDE6A NT5C3A RAB23 ECHS1 MCIDAS TTC8 TUBA4A RHO AURKA PTK7 CFAP58 SPEF2 NUAK1 CIMAP1A DRC7 FAM81B CRX PRKACA UBXN10 ABCC4 SLC9B1 MCRS1 WBP2NL NEK9 GPR161 CEP152 AGR3 IFT27 CCDC39 SPATA4 WRAP73 TMEM67 AK7 HSPA8 RSPH10B2 TUBB2A AKAP7 SUFU CNGB3 U2SURP IFT70A DNAL4 GNB1L CDK1 RRAD IQCH DAAM1 FOXJ1 BLOC1S2 SCCPDH FAIM CAV1 GUCA1A PRKN RFX4 PSMC2 RUVBL2 HNF1B CNTRL CARS1 WNK4 HSP90AA1 SLC26A3 RIIAD1 TULP2 DAW1 TEKT3 DZIP1 DRC2 EFCAB7 TUBGCP5 IFT74 NDE1 POC1B TBCE UBQLN1 YWHAE SPA17 ADAMTS16 EFCAB10 ADAMTS8 AP3M2 HSP90AB1 STK39 PAQR5 CEP128 EFHC2 NUP35 PLK1 CFAP210 TRAPPC9 CCDC88A EML1 RANBP1 ZNF474 ALMS1 UNC119 DNAJB13 SNTN SPATA6 ENAH CEP162 CCDC28B TUBB2B RILPL2 DSTN ROPN1L DYNC2LI1 USP36 ADGRV1 SASS6 ABLIM1 HK1 ELMOD2 CEP78 INPP5E HYLS1 EIPR1 GSN CCDC40 CFAP47 OFD1 STK38L SRGAP3 CSNK1D CCDC191 HDAC6 CEP41 TMEM216 RUVBL1 GNAI3 VHL DDX59 KCNJ16 TBC1D31 ABCA4 SLC75A1 PRPH2 PPP1CC SF3B2 CDC14B DNAL1 KIF17 LDHC APOO CYRIB ODAD2 ATAT1 IQCB1 PSMC5 DDX6 STK36 CALML4 PLCE1 IQCK DNALI1 CEP164 RIBC1 KIF7 WNK1 ENPP5 RTTN EFCAB12 CLXN NEK1 GDI2 CPAP P2RY14 TSC1 PTPN23 AVIL ATP6V1B1 MAK DYNC2I1 SYNE1 MAP1A DYNC1H1 ELMOD3 NUP37 RAB8A DMD TUBB3 CEP135 ELOVL4 DNAJA4 RAB35 NPHP1 ABLIM3 TCHP CCDC66 RP1 OPN1SW CYFIP2 OCRL TUBE1 CDK20 USP14 RAB3IL1 CC2D2A COPS8 BBOF1 GPI DYNLL1 IQCE FAAH DPY30 NEK4 CBX5 CETN1 SF3A1 RFX3 CFAP44 BBS7 TTLL8 PNKP RIBC2 COMTD1 OR2Z1 SPAG16 MX1 ETFA PPP4C ALDH1A1 CNGA4 ANKS6 PARVA CETN3 HYDIN DCTN1 INTU NINL TTC12 ANXA1 PRPF31 KIF5B OSBPL1A PSMD1 WHRN E2F4 RGS22 KIF3A DNAAF6 PIK3R4 PACRG CNOT10 BBS1 CCNQ TTC21A KCNRG ARL6 B4GALT1 CEP20 RGS14 TEX26 CCDC78 TEKT1 DVL1 LRRC72 LMO1 RAB11A WDR35 KATNIP OPN1LW DNAH3 PIN1 IFT25 KIF2A MAP9 RPGRIP1L EPS15 MYO5A SNRNP200 SEC63 LRP3 PHTF1 RSPH4A CCSAP PTGES3 ATP8A1 IFT46 CLIC6 CCDC170 UBE2B HTR1B DNAI3 DYNLT1 DYNC2H1 MAPRE1 PIH1D2 MOK WRAP53 DNAH8 GSTM3 PTCHD3 SNX10 CEP104 MARK4 CYS1 PKP3 CAPSL PARD6A PRKACB GLIS2 TUBA1B ADGB MLF1 TRIP11 TEKT4 GSTA2 AGBL2 PRPF38A SAXO4 CENPF CCT3 B9D2 TRAPPC3 CNGB1 ANKRD26 RAB11B LRRC34 GSTA1 CCT5 SELENOT GRXCR1 STIL CUL2 KIF27 ROPN1 PRKAR1A PABPC1L ARL2 CCDC33 PKD2 HIPK1 CLGN DNAH14 TMEM80 FAM229B BBS12 IFT43 DLG5 IPO5 MYB PDE6D EXOC5 CCDC81 MAP1LC3B DPYSL2 CABYR GRK2 EVI5L CDC27 CDK5RAP2 CNGA3 ZMYND10 DNAH17 DRC5 TTC21B DCDC2 SSX2IP HAP1 CSPP1 RIPOR2 TCF4 HSPA1L GUCY2D KIFAP3 VMO1 USP39 INPP5B TPRA1 PPP5C CFAP221 DCTN2 CSNK1G1 TPPP2 UBA1 PLCB4 DYNLT4 CALCR STK3 IFT56 HTT VPS35 ANO2 PRPF6 TTLL9 KATNAL1 CCDC14 MNS1 SPICE1 TSNAXIP1 HYAL3 SCLT1 GNAI2 CRHR2 RABL2B CEP350 TUBGCP4 TACC2 ATG3 RP1L1 KCNQ1 NPY2R CEP89 PCM1 KIF19 NUP93 SAXO6 PROSER3 DRC4 SPAG17 EHD3 PPP4R4 MORN3 PRKAR2A PPP1CA CUL1 TTLL4 GORAB HSPBP1 ATG7 SLC47A2 MAP4 YWHAQ DYNLT2B TULP3 CCP110 PLS3 TSGA10 SEPTIN2 MAPRE3 TMEM177 RSPH1 TUBGCP6 ACTR1A EXOC6B KIAA0586 SKP1 CCDC13 NUP214 CIBAR2 KRI1 PTCH1 B9D1 NEK8 NME5 STX3 SDCCAG8 DNAJA1 PHC1 NHERF1 CFAP70 JADE1 OR51M1 EFHB UMOD TULP1 AKAP14 APOBEC4 ABHD6 DNAAF3 CDK11A RAB11FIP3 LCAT SEPTIN6 DNAI7 CDC73 CCDC146 RAB28 NBEA C2CD3 AK5 MKKS SPATC1 SAXO2 DYNC2I2 GNAT2 KIZ PDE6B SRRT OPRL1 LZTFL1 SSTR3 GSK3B CAPS FBF1 CHD4 EEF1A1 CTNNB1 CATIP SLC4A1 CLRN1 USH2A TRANK1 FAM161A ENKUR CTNNAL1 TUBB TXNDC9 FEZ1 HERC2 CEP70 USP9X ARHGAP35 KDM1A HABP2 DNAAF11 DCTN3 CEP97 CRB3 PLK4 TUB CFAP65 TXNL1 OSBPL6 CCDC172 NUP107 KRT13 ENKD1 CFAP57 PCDH15 RAB3IP ANKS3 ZBBX SFI1 DYNLRB1 TOPORS CFAP54 CBY1 PFN2 PRKAG2 DYDC2 CDC5L APP NUP62 MAS1 TTC17 INVS MS4A5 PAFAH1B1 DISC1 MORN2 IFT22 CTDSP1 CNGA1 CELSR3 ASPM RNF26 AKT1 SEPTIN9 ARMC3 SLC17A8 PRAF2 NUBP2 SGPP1 BBS4 GNAS RAN TTLL5 SCYL1 ASAP1 USH1C MKS1 CFAP52 MXI1 PTPRQ SPTAN1 GLI3 PSMD2 AKAP9 ATMIN DNAAF4 MYO7A DRC11 PDZD7 USH1G AP1M2 GPR173 SLC27A2 TBX3 DNAH10 TOGARAM2 STOML3 ADCY5 CLASP1 TTLL1 KIAA1217 LUZP1 ARIH1 RBX1 WDR19 GABARAP NGFR CIMAP3 PPP1R7 NRXN1 DYNLRB2 IFT38 LRP2 ATF3 MYCBP SUMF2 DNAH6 DRD1 CFAP20 HSPA4L DNAH5 MT3 TTLL11 TCTN1 BBS5 LSM5 AGTPBP1 PIK3CG CEP126 CEP83 PARD3 NUBP1 DNAAF2 PCDHGA6 GPR157 IFT57 SSNA1 IFT70B SAXO1 WWTR1 UNC119B RAB36 STK33 VCL PPP2R1A CFAP161 ATG14 MYO15A TMEM17 CTTN ODAD3 RACGAP1 MAL TUBGCP2 PPP2CB DRC12 MYO6 TEX9 PPID DNAH12 CFAP53 SPATA17 RAB17 CDKL5 RALGAPA1 TMEM107 CLDN2 PSKH1 TTC29 CCT2 DZIP1L CEP170 CNGA2 BEST2 RABL2A ADCY3 SEPTIN7 GLI1 ODF2 ADCK5 CCDC63 CNTROB LRP2BP KLC3 SLC9B2 IFIT3 CHD5 AK1 AWAT1 CFAP263 MYO5B RILP TTK CCDC22 SHANK2 KCTD17 ANKRD42 TPPP3 DRD5 RPGR DNAAF19 CEP250 DRC10 PEX6 NUDC TTBK2 SLC22A4 TUBA1C PTPDC1 CFAP45 CCDC74A PKD1L1 ANKMY2 GLIPR2 SHH SPATA7 LRRC23 DNAAF1 PIGS NOTO RSPH10B GALNT11 PKHD1L1 MAGI2 EHD1 OPN5 TTLL7 PRKAR2B SLC9C1 CLTC ATP6V0D2 MID1 TBX1 KIFC1 USP33 DNAH2 CERKL TBC1D32 HADH TSC22D4 NPHP4 NME8 PKD1 TEKT5 PSMA6 OSR1 DZANK1 TP53BP1 ATP2A2 NRBP1 DNAH11 ULK3 TUBA3E CFAP43 CDHR3 MYH10 CIB2 CYB5D1 AHI1 ANK3 RSPH14 KPNB1 KIF3B PKHD1 ARL13B FLCN EFHC1 SLC25A31 SLC26A6 ATP6V1C1 TCTN2 SORBS3 IFT172 GNB1 STRC BIRC5 WDR62 CDH23 PPIL6 POMGNT1 SLC2A2 ROM1 SYNE2 EXOC4 TTLL3 CROCC PIBF1 TSPEAR GSK3A BBS9 CCDC61 POMK DPCD POC5 BBIP1 CCDC112 RBKS NEDD1 DNAH1 ZSCAN18 CCDC17
